Paper: PMC12302294
Gene lists read by software from the paper's tables and supplementary files (Rummagene). Names were converted to human gene symbols, whatever the organism studied; row order is not kept.

Column: mmc2.docx-0-Genes
Genes (9): SREBF1, ACACA, LPL, CPT2, CD36, SLC27A5, SLC27A4, FASN, SCD
